Paper: PMC6389757
Gene lists read by software from the paper's tables and supplementary files (Rummagene). Names were converted to human gene symbols, whatever the organism studied; row order is not kept.

Column: ACN3-6-285-s001.docx-0-Diagnosis
Caption: CON group (for group characteristics, see Table 1; for detailed patient descriptions, see Data **S1**)  Data S1. Detailed patient characteristics  Click here for additional data file
Genes (7): AFG3L2, ATXN1, ATXN3, CACNA1A, PDYN, SETX, SYNE1

Column: ACN3-6-285-s001.docx-1-Gender_F_M
Caption: CON group (for group characteristics, see Table 1; for detailed patient descriptions, see Data **S1**)  Data S1. Detailed patient characteristics  Click here for additional data file
Genes (6): ATXN1, ATXN3, CACNA1A, PDYN, PRKCG, SYNE1
